Paper: PMC10984533 (part 3 of 5)
Gene lists read by software from the paper's tables and supplementary files (Rummagene). Names were converted to human gene symbols, whatever the organism studied; row order is not kept.

Column: pone.0301447.s007.xlsx-all_UAB30_DEG_in_EV-_dnRXR-Supplemental_Table_4a
Genes (1849): ANXA9, NLRP1, SPRR1A, TMX3, ADAP2, ARHGAP24, PYDC1, ECM1, CALB2, FNIP2, SEPHS2, RGMA, ARL5B, IFNGR1, MBOAT1, SLC31A2, CTSK, BNIP3, PLXDC2, RRP1B, LRPPRC, KCTD20, PGBD5, LHFPL2, ARHGAP10, OSER1, CPA4, CD2BP2, SPRR3, BCAR3, HES1, CX3CL1, NDUFS5, BIRC5, VDR, DDR1, ASS1, RAP1GAP2, RRM2B, SUGP2, ATP5MC1, ACAT2, ARL8A, TMEM9, ACAP2, LAMTOR1, LGALS7B, SLC46A2, SUN2, TMEM167A, TRIM2, ABHD11, UBC, SUSD4, DSC1, CHD4, RBM47, CCDC92, SLIRP, EXPH5, CPEB4, SEM1, SEMA6D, IMPA2, RIPOR1, NUMB, KIF9, SPARC, KRT78, GJB6, RETREG3, SOS2, SWI5, CHST15, B3GALT5, PLEKHA1, ANKRD65, RFFL, SLC25A36, LCE1A, LYPLA1, TSPYL4, SKA2, GALNT5, PRKCD, PGLYRP4, TPD52L1, IL22RA1, BHLHE40, RNASEH2C, MECOM, WRNIP1, TUBB2A, PSAP, KANSL2, SEC14L2, SNCG, TSC22D2, CFAP263, NDUFS6, LIPE, RHBG, IL37, STXBP5, IRX4, DHCR7, SLC61A1, PLAAT4, CARD16, LRAT, USB1, IGFL1, PITX1, ABTB3, KDM7A, STEAP4, PTPRF, GATA3, SLURP1, UBE2W, ATP5MC2, DTX4, PRUNE1, LCE2C, ZMYM6, AKT2, MOB1A, PPM1H, SLC30A1, TET2, ARG2, IL18, NDUFA3, RO60, NDUFB8, DPYSL3, LCE1C, COL1A1, RMC1, CDCA2, COX20, KDELR1, MAOA, BMP7, HSPA5, OR4D9, TMEM45A, IDH2, TMEM51, PGK1, EMC6, PTPRG, H1-2, TMEM123, BKGD, CSNK1A1, SLC35B3, TMEM54, PTGR1, IRF5, EMB, CHIC2, BCL3, FAM114A2, PIR, UQCR10, COXFA4L3, MNMIP1, SPSB1, YTHDF2, SUSD6, RNF39, PET100, POTEE, RAI1, TTC14, WBP1L, CDC37, SLC37A1, FYB1, USP10, ACAA1, NDUFS2, ABCA4, ME1, PABPN1, SDHC, CCDC9B, ARSF, SERPINB11, ROBO1, SLC8B1, KRTAP5-2, ARAP2, STEAP1B, CRIM1, CMTM7, CD14, NDRG4, TAPBPL, NR1D1, MUC20, CAMK2N1, CASTOR1, BCAT1, SMG1, GBP2, ANKLE2, OTUD1, TMEM258, TPRN, XKRX, ACTR8, PGM2, ADAMTSL4, LPIN1, ZNRF2, F11R, VSNL1, SERPINB5, RDH16, IMPDH2, SCD, ATP5MJ, BRK1, NOTCH1, SNTB1, RHOB, MTCL1, TNFAIP2, CHMP5, CBX6, DDHD1, PALM, SLC30A7, OAS1, ANXA1, IL1R2, SIGLEC15, NIPAL1, GK5, PTTG1, OCIAD1, AK1, ANGPTL4, SGPP2, ACTG1, EPHB3, DCBLD1, VSIR, TPRG1, CCNDBP1, AADACL2, TSLIG3A, SPAG17, TBC1D23, COL3A1, SLAMF7, SLC15A2, BZW2, RNF182, RAP2B, UNC5B, TYRP1, UBALD2, CORO2A, UTP4, CTSD, CDK5R1, SPATS2L, PDE8B, PLA2G4D, NKRF, PSMB1, ALDH1A3, CASTOR2, COXFA4L2, COG5, NUP43, RPRML, PTK7, SCP2, SLC33A2, STK25, SOCS3, RBX1, FBP1, UQCRC2, C6orf62, FOXC1, CAPZB, NSF, PLEKHA4, ARL4C, ABRACL, OGT, LCE1B, POU3F1, SECTM1, CIZ1, KRT4, CGNL1, NUDT9, DAPK2, PFKP, MXD1, CCDC69, SNX3, IGF2R, GCOM1, CYP4F22, ADGRE5, RUNDC3A, ADGRF1, MTSS2, ZMAT2, MSRB2, MUC16, SLC35E4, ARHGAP26, TMEM164, SLC60A2, DUSP23, TSC22D3, EIF4A2, ARSI, HK2, GNPTG, SPRR1B, NIPAL3, CREB3L1, SLC19A3, FLG2, TNS1, PPP2R3A, SH2D4A, POLR2J, ATP5MK, RAET1E, ENTPD3, ST3GAL1, ADCY9, MFAP3L, SLC60A1, ZFAND4, UBR4, TP53AIP1, IL38, TPT1, LASP1, GBP6, KIFAP3, GADD45B, TRAPPC6B, EIF1AX, DHCR24, CD164L2, MSRB3, SLC66A2, RAB11B, H2BC4, ABHD12B, FGFBP1, SMIM5, CSNK1G2, VASN, SLC1A6, FAR1, HINT1, GRAMD4, CNP, PYCR2, ACKR3, S100A10, TUBA1B, SLC38A1, WFDC2, FCGR3B, CDH3, KRT2, COX6A1, ATP2B4, PWWP2B, PIN4, PLLP, STC2, CHORDC1, AMOTL2, LMNB1, MTCH1, MPZL2, DBI, SBSN, ATOX1, KRT14, SLC23A1, TLNRD1, UQCC5, COX5B, ATXN7, THUMPD1, OCRL, TPCN1, CBR3, DSG1, LAMA5, SNAP29, NBDY, FOXN1, LCN2, DCAF11, FBLN1, SOWAHC, NIBAN2, ACAD8, SMAGP, SNRPN, TPM1, BPIFC, UPK2, CSF2RB, ADD1, IFI27L2, KRT16, SELENBP1, RABGGTB, TREX2, PRRC1, ZNF589, PIK3IP1, SCD5, RAC2, CXCL14, CYB5R3, PRDX5, MTMR3, GDF15, LSP1, NCKAP1, PRSS23, IPMK, GSE1, IRS1, MMP1, ASXL2, SLC9D1, USP15, LARP6, ZNF107, ANXA2, PHACTR3, NAA25, ALDOC, PPM1K, FTO, SPNS2, ATP5F1E, DAPL1, HIPK1, FSTL1, COX6B1, PCK2, ZFP36L1, HILPDA, SLC2A1, PAK6, ARLN, ATP5IF1, IGFBP3, WNT4, SPINK4, THAP11, BACE2, KAZALD1, AFG2A, WWP2, LIPM, MRC2, C22orf39, DTYMK, ID3, CDIPT, SOX15, PTGS1, SKIL, ITGB6, CAMK2G, ZC3H6, RNF14, VAT1, NSRP1, DAPK1, CNFN, WNK1, MARF1, SACK1D, TMTC2, CCDC85C, SNX16, ACOT8, NEB, CHMP2A, NDUFS4, PITPNC1, SPTBN1, PRSS22, SPTSSB, MBOAT2, TTC9, XCR1, PNPLA8, GLIS2, INO80D, AKR1B10, YWHAE, ATP1A1, LRCH1, COMT, RBM4, VIPR1, HMOX2, PLAGL1, GABRP, SPG11, HELZ2, GPD1L, SORBS2, AOX1, SPRR2G, ELOVL3, SRF, TMEM62, RNF4, CHCHD7, MYEOV, UBL7, MAPK3, ATP11A, BLOC1S3, WFDC5, FAT1, MAP3K9, QPCT, C15orf62, MAP2, UQCRB, ELOVL7, ATP12A, PUM1, TACSTD2, CWF19L2, TCN1, IMP3, STOM, EEF1A2, SLC13A4, IVL, SLC15A1, KLK6, EPPK1, TMSB4X, CSTA, FAM32A, BOC, FCHSD1, MLLT6, DNAJA2, MEX3A, RBPMS, STK16, SNX1, RNF145, DUSP16, RBM7, IRX2, RELL1, COX8A, HSPE1, NRIP3, CAMKK2, NUP58, CENPX, LYPD3, ZNF652, HPCAL1, UBR2, FAM3D, HCFC1, TNFAIP3, SERPINB12, MLLT11, KIF1B, NRDC, AKAP11, SUOX, GLO1, TSPAN5, MDM4, HS3ST6, TIMM8B, ABTB2, SSH3, ASF1A, PIM3, CDKN1C, EDN1, PGCKA1, TMEM86A, ZNF91, ORMDL2, GRN, PRR15L, POF1B, SRPK1, NXPH4, GPX2, IMMP1L, CSNK2B, VCP, LGALS9C, IGFBP6, XG, MED11, LIMK2, CYP2J2, BICDL1, HDAC2, DEPP1, TMEM230, CLEC2A, HS3ST1, COX5A, CALCOCO1, NCKIPSD, AHDC1, NDUFB7, TAOK1, SDCBP2, ABLIM3, SGMS1, LY6E, CA6, RPS27A, ZNF558, NET1, PLD2, CYSTM1, PPDPF, DHRS3, MUCL1, MUC4, ARHGDIB, SLC5A1, FN3KRP, MAFB, PPP1R8, CLTB, NHERF1, PLEKHG3, TPM4, FUCA1, PCBD1, BEX3, LATS1, IRF2BPL, ERMP1, ERLIN1, RAPGEF4, DSP, TTC3, TNIK, NAA15, ZFHX4, RMND5B, PRRX1, ETFB, GALM, RAPGEF2, FBN2, MT2A, RAB13, AP1S1, RAB3B, CEMIP, TP53I3, PARP9, PLAAT3, TMC4, RPL29, ARF5, VMA22, NCAM1, ADRB2, MLF2, CAPNS1, B4GALT5, JDP2, TIMP2, CST6, TRIOBP, LIPH, RIPK1, PRSS27, STK39, ZDHHC9, RARRES1, ACSBG1, ACP3, CDCA7L, ABR, ERP29, GLRX, TST, CENATAC, PRDX2, DEFB1, RPS29, MT1E, LRRC8A, TRMT112, TGDS, PXN, DCT, CLU, CCL26, AKR1B1, MUCL3, ATP5MG, DECR2, PPIF, POLR2E, UBE2H, ZFAND3, C1orf116, VDAC1, NR4A1, ELMOD1, IL36B, ARHGEF7, TM7SF2, MAFF, PRKCZ, MIA2, FAM222A, MXRA5, COL18A1, SPRR2E, ANKH, EHD1, CASP4, NR1D2, NGDN, CEACAM1, KRT18, CXCL6, ICAM1, FAM43A, CAT, LIPN, SLC6A14, TMEM109, GFPT1, USP54, PPFIBP1, CPE, TFCP2L1, TRIP10, WFS1, PLBD1, RAET1G, TSTD1, NLRP10, GPR108, COX14, SERPINB3, TINCR, PFKFB3, TMEM8B, DLK2, CDHR1, SULT2B1, XPO6, NUDT16L1, ARHGEF9, SPTLC3, TSC22D4, ARL5A, INTS13, LCE2B, ATP9A, EFHC2, DUSP1, B3GALT6, HERC2, MYO5C, GAS7, FIGN, CD36, CALM3, SERPINB4, CREBZF, IQANK1, RALGAPA1, MAPKAPK2, CD55, LCE6A, ARL6IP6, TMEM37, MECR, ADM, SCARA3, LGALS9B, BICD2, ZBTB16, BCL2L11, MARCHF3, SLC37A2, TMEM219, MTSS1, CLEC7A, NFKBIZ, CUX1, KRTCAP3, RDH10, RAB1A, DKK1, SEMA5A, KLK5, BEX4, EPHA2, ST6GALNAC1, HAX1, PNPLA2, GALNT12, MAPK14, KRT6C, STS, N4BP2L2, STON2, ALOXE3, MVK, NOP56, MEGF9, C14orf132, TCF4, COL9A3, ACTR3B, BCL2L12, CFTR, LYRM1, VSIG8, FBLN2, SPTLC2, EGR1, HMGCS2, SLC25A27, SLC16A10, LYPD6B, PHLDA2, PLAT, SBF2, KCNK10, CASP9, ABCD1, CDR2L, VPS36, BCHE, AQP9, HP1BP3, CACFD1, PLD3, FAM162A, HDAC7, FAAH2, PRKRA, IL33, LYPD5, PLAAT2, ETHE1, ATG2A, TRIM11, CASP14, MBNL1, TGFBR3, SMIM22, PARM1, POMP, LTN1, EPHX3, ENO2, COPS6, REC8, BEX2, GCNT1, C11orf96, ITPK1, PLK2, PSMB6, TMEM40, CITED2, SMPD4, CDKN3, FGGY, MORC4, ARHGEF12, GDPD3, HMGA1, YTHDF3, IL1RN, ANKRD36, RNASE7, PLAGL2, CYFIP2, ABCA13, MELTF, SMPD1, RORA, NEFH, SEC31B, TMED9, CSNK2A2, TRIM23, TZMP1, PBX1, LY6D, NIPAL4, QPRT, RNF114, PRPSAP1, RHCG, EEIG1, FLG, CCN1, AKT1S1, HSPB1, KIF3B, DDX60, GRPEL2, POLR2I, NPHP4, TINAGL1, S100A12, CXCL8, ALDH3B1, PGLYRP3, EIF4G3, SUPT20H, PDZK1IP1, CHAMP1, PRICKLE1, DDOST, COBL, APOB, WASHC4, LZTS3, ELF3, SCUBE2, WLS, IFRD1, PPWD1, MAGED2, USP22, ACADM, ADPRS, NAMPT, HOXA7, SLC35C1, MYL6B, PDPK1, HRNR, ARF1, LRIF1, MORN2, STK4, PSMB2, PLCD1, DHDDS, NDUFAF4, HSDL2, UCHL3, CLCA4, CNNM4, P3H4, KRT13, CXCL17, ZSCAN29, BIN2, C2CD4B, TCOF1, AKR1C2, KRT1, KRT7, MEA1, GSTA1, GPCPD1, MTRR, TLL2, CD244, COX17, PCMTD2, ATG13, ST3GAL6, ELOVL4, AVPI1, ANXA11, IARS1, BTC, APOBEC3C, B3GNT3, MTX3, DAP, SACK1A, MINPP1, WNT10A, FOXK1, DDIT4, PEPD, ARRB2, PCLAF, ABCE1, AZIN1, ADIRF, SSNA1, SPAG7, TRIM4, VSIG2, SORT1, LAMA3, EYA2, BID, ALDH3A1, LRRC4, ATP13A4, ASAP2, KRTDAP, ATP6V1A, JUNB, MYCBP2, ERCC5, FERMT1, SH3BGRL2, SAMM50, NACA, ARG1, DDA1, SPRR5, NFE2L3, GPD2, MTA2, PCGF5, DGKA, LORICRIN, RPP38, ARHGAP27, RGS2, NFE2L1, AADAC, CUX2, KYAT3, SIKE1, NFU1, ITGB5, GMEB2, AREG, MLPH, CDC50A, CCSAP, DNAL4, PTGES, ZCCHC8, INSR, TM4SF1, HIP1R, IL36RN, ID1, MAPK10, STC1, CD24, PSPH, SAMD12, CFL1, PRKG1, KRT77, RSKR, SERPINB13, TBC1D2, LGALS1, ANAPC11, IGFBP2, BTRC, DDX42, DRG1, ZC3H12A, CEACAM6, ENTR1, AFMID, HOPX, SWAP70, ZNF362, TMPRSS13, SP110, BANF1, SPIRE1, POLR2K, SLC44A1, TMED3, SH3BP1, PAN3, PNPLA1, NTN4, SMAP2, MAP2K3, RUFY3, STRA8, FASN, SDR16C5, PSMD11, KRT79, ZNF836, COPS9, DHX58, EXD2, SSBP1, TTC22, TMEM203, MISFA, NUDT4, BLMH, APOBEC3A, NDUFV3, MARVELD3, RNF207, PAG1, TMEM43, TMPRSS11D, VWA2, PI4KA, ZMYM3, RMI1, SLC8A1, GPX3, LCE1D, TCF7L1, FUT2, PLA2G2A, IGF2BP3, CRY2, ZBTB43, RAB11A, GNG5, GARS1, GOLGA3, HOXC10, VOPP1, TACC1, IRF1, EPHB2, BGN, IER2, TALDO1, S100A7, ZBED11, UBB, PLAUR, PSMA5, NAA38, H2AJ, BCL11A, PTAFR, SAT1, ATP6V1F, GABARAPL1, LCE1E, LDLR, SLC27A4, ASCC2, EIF3F, TMBIM1, SYTL1, FIBIN, SRPK2, HMBOX1, CHAC1, ARF3, LYST, SMDT1, BRI3, SLC25A43, FOXQ1, SEMA4G, RNF126, NDUFA6, CRCT1, ZBTB11, BICDL2, EEF1A1, LAT2, MAP3K8, TOP2A, N4BP2, GPR157, SH3TC2, SMIM3, ZBED4, PGAP6, GPR15LG, RGS20, OPN3, H2AZ1, LRATD2, MYD88, MCM2, FCRLB, HBEGF, AGR2, NEIL1, CES2, SGK2, S100A9, STMN3, TUBD1, TSPAN6, CALML3, GNAL, CHCHD10, VEGFC, TXNDC17, RUNX1, NDUFB2, NT5C2, GLB1L2, GALNT14, FAXDC2, SMPD3, MFSD6, TPBG, ERO1A, DUOX2, NDUFB1, YIPF5, EFNA5, STAM, A4GALT, NCCRP1, NFIL3, BSDC1, DYM, ADTRP, POLR2B, ARHGEF40, RPTN, PI3, SAA2, CLDN7, HPSE, GPATCH2L, HES2, LAPTM4A, MSMB, TPM2, LRG1, RHPN2, SURF4, KLHL18, CILK1, S100A14, NDUFA1, SPPL3, ZFHX3, NPDC1, STAT3, SLC16A6, EPHB6, IL34, UQCC2, PRKAB2, DUSP10, BABAM1, MYZAP, SLC19A2, TMPRSS11E, ROMO1, ATP2C2, SLC26A2, ADRM1, SORL1, XPOT, ADGRL3, IGF2BP2, TBCB, PCSK7, ORC5, PORCN, QTRT2, CEACAM5, SYVN1, TMPRSS11B, ADGRV1, HIF1A, STRA6, SLC20A1, SCNN1A, NSUN2, TNNC1, BICRA, MGAT4B, FAM3B, SLC39A6, IFITM3, ARL2BP, SLC7A11, C6orf141, CPLX1, IFITM2, HGSNAT, SESN1, NATD1, DHRS9, KLHL24, TMEM267, DNASE1L2, PCDH1, CARD18, BCAS1, PSMG2, RSAD2, TRIM62, TJP3, KLF8, EPB41L1, SRRM3, SAMHD1, ELOVL5, KRT24, DRD5, RPS14, KRT31, ANKRD9, C1R, SSBP3, TMPRSS11A, F3, CUL2, SLBP, RRN3, CRACDL, EEF1B2, ZNF26, P2RY2, ELK4, SLC35D1, KRABD1, KLK8, ZNHIT3, SERPINE1, GAN, EGR2, GDA, CENPT, SYT8, MOCOS, FOSB, DYNLT2B, CDC42EP4, TDP2, EHD3, PLA2G4E, SLC25A25, C5orf46, CAPN14, NDUFA11, RNF227, FBXL6, MINDY1, MED13, RAB5C, FILIP1L, SSR3, PGD, AKR1C3, RBM22, MAL, UQCRH, KCTD5, LIN7C, PUS7L, PTPN13, TBC1D9, CXADR, ATP5PO, LY6G6C, CYB561A3, RASSF7, RASAL1, MTPN, TASOR2, FBXO33, S100A7A, TMEM116, CHRNA9, CCSER2, KRT19, CMIP, NLRP2, ABHD6, PAWR, LCP1, MANSC1, LCE5A, SNAPC3, NUP153, KBTBD11, KRT8, TRAF4, CEMIP2, MB21D2, EIF1, CDC34, NANOS1, FMO5, VGLL4, TOMM7, PEX3, VAMP8, TYRO3, TSEN34, TCHH, BCL7B, CHP1, KLK1, UPK1A, SQSTM1, AWAT1, MAX, ARCN1, SRFBP1, OGA, GNE, SDHD, MYLK, SPRR2B, CRISP3, NAV3, NCF2, CDKN2A, NOLC1, ITGB8, YOD1, ABCA12, NUDCD1, ARHGEF26, TIPE1, SH3BGRL3, LTBP2, CYP4B1, CAPN5, VPS13A, PAPPA, SOX6, HAL, GPRC5A, CAPNS2, WNT3, ATG9B, RAPGEF1, EPN3, GNG4, ATAT1, PDZD2, KHDC4, BCL11B, CALML5, PSTPIP2, F2RL1, TAF1D, HARS1, HMGN5, NDRG2, IGFBP5, PPP1R15A, FAM180A, CLDN17, GOLGA8A, ATP11B, ATR, RPS26, ETV7, CTSH, DSC3, LRRN4CL, GSTZ1, WWC2, RNF130, PIM1, OXSM, SDC4, DECR1, COA3, HRH1, S100A8, TMEM141, SLC30A2, ETS1, FAM3C, RASSF10, USP53, STARD5, YJEFN3, PPP1R15B, FUT3, STX16, NR4A2, SEC24C, NPM3, EMP1, PPP3R1, MCRIP1, UBL5, SYNE1, IDH1, SPINK7, ZNF662, SLPI, RREB1, GJA1, CDCP1, PMEL, SH2D1B, CPNE2, FAM219A, NDUFAB1, S100P, TMPRSS4, SNRPD3, SERPINB1, MUC21, BIRC3, CPM, VTCN1, RBL2, ZNF567, PSAT1, CRCP, ACP7, KCTD4, PRCP, CCDC80, PRPS2, SORCS2, JRK, ESYT3, PIGG, GCHFR, ATL3, LGALS9, BORCS6, TRIM16, NUAK1, CNGA1, CEACAM7, PTGER3, LRRFIP1, PDLIM1, LCE3C, CDK6, INPPL1, ANKRD22, BBS10, UPP1, C6orf15, CCNG2, TSEN2, ABHD4, WAPL, NEDD4L, TTC39B, RILPL2, ZDHHC7, GGCT, ACTA2, EGLN3, SPINK5, VANGL2, ZC3HAV1, CARHSP1, TMEM80, CYSRT1, CRNN, DNAJB1, TUT4, LOXL2, NOS1, PHLDA1, AZGP1, ECE1, RFX5, MACF1, UQCR11, CHKA, EIF2S1, PATL1, MUC1, CHEK2, HSD17B12, TOB1, HAGH, IGFL3, TMC5, EPB41L4A, DMKN, NR1H2, LCE3D, GAPDH, SETD6, RNF181, TRIM17, HTATIP2, CDKN2D, PRDM4, SHROOM1, COA6, PRPF18, CTDSP2, HLF, ATP5MC3, ID4, CCL28, CEP76, AIF1L, SOX12, RAB11FIP2, AKAP8L, RDH12, TAGLN, CCL24, SLC31A1, KRT15, MCUR1, HS6ST1, TNFSF9, GFRA1, KLK12, NDFIP1, FBXO45, ALDH7A1, UFC1, SLC25A20, SLC39A11, P2RX7, SLC35F5, L2HGDH, IDE, AKR7A2, MAB21L4, DNPH1, NPFFR1, DMAC2L, TNS4, MDM2, TP73, DGCR2, ACOT13, CDSN, COL1A2, ZNF654, RSRP1, CDA, UNC93B1, PLXNA2, PMEPA1, FETUB, ZSCAN30, KLK11, TET1, TACC3, DDX28, NOX5, KCNG1, STRAP, CD63, GABBR1, SERPINA12, SS18L1, PMVK, CLDN8, TAF4B, CIDEA, LYN, ALOX12B, PHF8, CCDC12, ZNF185, OTUB2, VTI1B, SEL1L, CYP4F3, SMOC1, KIF1C, DAGLB, YTHDC2, ASF1B, DUSP4, CHMP4B, LDLRAP1, HES4, IGFL2, LRP10, VCL, NXN, ACTN4, MYPOP, ATP5ME, SLIT3, STN1, GCNT3, FBXO32, GMDS, NR2F2, COX7B, GALE, UQCRQ, SERINC2, FABP4, SHKBP1, MNT, EMC3, NFIX, CTSL, MUC22, DSG3, BTBD9, TLR3, MED18, CDK2AP2, RAB11FIP5, RC3H1, TCF3, ZSWIM4, FAM120A, IFI27L1, CLDN1, DEGS2, CACNB4, TGM5, TEX264, DPM3, PLIN2, TRMT10C, FRAT2, MGAT3, ARPC3, UPK3B, KRT80, TSPAN1, CRABP2, ATP7A, CELF1, PEX26, CCN2, COX6C, RPS11, FRMD8, SNX7, CRYAB, ZNF503, SPAG1, SCNN1G, FRYL, RBP1, PADI1, PSAPL1, MXD3, CMTM6, TTC5, SLC17A5, AKT1, TPST1, GPAA1, RRAGD, XDH, TEAD2, TRIM8, FOS, SPHK1, GPANK1, YWHAQ, NT5DC1, PXMP4, MSL3, TMEM181, FSCN1, TOM1, CMPK2, COX7C, NDUFS7, PCP4L1, GADD45A, PHGDH, MTFR1, KLK13, CD46, INTS11, WDR36, SH3GL1, ZNF672, EDEM3, C2CD2, PSCA, CYP2C18, SAA1, AGO2, COL4A5, CMTM4, DLX3, PTPN23, IGFBP4, PIGS, SRPX2, SHB, DMAC1, MME, DIO2, CCDC74A, ANKRD37, RNF222, TIMM10, WFDC12, ARHGAP29, MSRB1, SPRR4, HSD11B2, ARRDC3, CYP4X1, NCOA4, SLC16A7, SLC39A2, IER3, MDK, ERC2, ATP6V1E1, SEPTIN9, STK26, GLUL, ELK3, UNC50, KRT10, DCN, ARHGEF19, ANTXR2

Column: pone.0301447.s007.xlsx-Unique_UAB30_DEGs_in_EV-rafts-Supplemental_Table_4b
Genes (841): TMEM219, PNPLA2, EIF3F, PRPSAP1, SEMA4G, HDAC2, AREG, EDN1, OR4D9, SPINK4, HRH1, STC2, USP22, SDC4, LRATD2, RGS20, UNC93B1, PTPRG, FGFBP1, TRIM4, PRSS22, ABHD4, RAP1GAP2, ACTG1, ARF5, CARHSP1, TSPYL4, CHST15, MLLT6, ADAP2, TPM4, SLC60A2, PRKCD, CIZ1, TMEM51, TMPRSS11E, EEF1B2, ZDHHC7, WAPL, TMC5, ZDHHC9, F11R, DDX60, CBX6, RSAD2, PLXDC2, TMPRSS4, ZNF362, WFS1, SHROOM1, NCF2, SQSTM1, YWHAE, ZFAND3, ENTPD3, IPMK, FAM180A, ARHGEF40, SPAG7, TBC1D2, NTN4, OTUB2, CRACDL, SPTLC2, TIPE1, CD14, ANKRD65, CYSTM1, RMI1, IRX4, PPWD1, SLC25A20, FOXK1, DAP, CASTOR1, TP53I3, FOXN1, LRRFIP1, GRPEL2, GAS7, UPK3B, MUC20, NDUFB7, CYB5R3, LRAT, SLIT3, ACTR8, ARAP2, CAMKK2, KRT19, CDKN1C, ME1, ITGB6, MYPOP, MFAP3L, CTDSP2, CPLX1, XCR1, DCBLD1, ANXA2, VTCN1, STK39, C6orf15, SAA2, TJP3, CALB2, CES2, TTC22, DDX28, LDLRAP1, TBCB, MGAT4B, LGALS9C, DDOST, TMEM40, CENPT, SERPINA12, ACADM, RAB11FIP2, CD244, KLK8, CEMIP2, GALM, GPR157, RAPGEF4, ACKR3, MARVELD3, ANXA1, IL1RN, RDH10, TNIK, IL36RN, PPFIBP1, CCDC12, MAPKAPK2, ARPC3, CXCL8, MNT, C14orf132, FN3KRP, NET1, UPK2, ADRB2, VOPP1, SPIRE1, ELK3, FSTL1, LGALS9, DNAJA2, DDR1, BNIP3, STX16, MTSS2, NAMPT, CAPNS1, PLEKHG3, CNGA1, ABLIM3, SAMHD1, IGFBP4, ZMYM3, MELTF, FBLN2, MAP3K8, GDA, DUSP4, STS, EMC6, SLC35F5, UBALD2, CCDC80, FABP4, HAGH, LRCH1, VSIG2, UNC5B, ATG9B, TACSTD2, HES1, MRC2, SAMD12, RBM22, MUC4, HOXA7, EPB41L4A, RDH16, MGAT3, CDCP1, PDZD2, FIGN, MYZAP, TCOF1, RO60, SORBS2, EGR1, ESYT3, UBE2H, SWAP70, CSNK2A2, COL9A3, TMEM62, VPS13A, PCSK7, ELOVL7, BZW2, SLC8B1, BCL3, POF1B, PGAP6, YIPF5, ST3GAL6, KRT78, TYRP1, CCL28, KCTD4, SMAP2, IDH1, L2HGDH, CHMP4B, BICRA, ID3, ARF1, TRIM11, TLNRD1, BEX4, FMO5, ADM, MFSD6, TACC1, LAMA5, TIMP2, BBS10, TTC39B, VDR, ELMOD1, CMTM4, ANXA11, GNE, TRIM23, HOXC10, CAPN5, OAS1, SLC1A6, ASAP2, TMEM167A, LCN2, ARHGAP26, LYN, GPR15LG, QPRT, SLC16A7, ZNF654, KRT18, UPP1, PLAAT4, IL18, CFAP263, SLC30A2, LOXL2, ALDH7A1, APOB, CLDN8, AKT1, SERPINB1, RAPGEF2, NUP58, SPRR2G, S100A10, CALM3, MB21D2, COMT, TYRO3, TNFAIP3, RPS14, GPRC5A, CCNDBP1, BTC, ARHGAP29, TACC3, TRAF4, DNAL4, FCHSD1, CYP2J2, HSDL2, DEPP1, ATAT1, ZBTB43, BOC, NPHP4, STEAP4, TRIP10, PPP1R8, FASN, DSP, KRT77, GMDS, HS6ST1, CPM, MTMR3, ATP9A, NFIX, TAPBPL, RNF207, IGFL1, CLDN7, PSMA5, TMEM8B, IRS1, SLC30A1, PRRC1, B3GNT3, DDHD1, YJEFN3, BICD2, ZSCAN29, ANKH, SPTBN1, PITPNC1, C11orf96, FAXDC2, TNS1, SEL1L, IMP3, TNFAIP2, MBOAT1, NATD1, GCNT1, CDCA2, ALOX12B, ARHGEF9, PIK3IP1, PLD2, DNAJB1, GLB1L2, HPCAL1, ABR, HS3ST1, BRI3, USP15, PLK2, MSRB3, MAP2, CMTM6, SURF4, ATP2B4, SLC7A11, CASP9, PSMD11, MEGF9, KRT8, TMEM37, MORC4, BGN, SPSB1, LASP1, LPIN1, PRKCZ, VSIR, ANGPTL4, WNT3, KCNG1, BCL2L12, TNS4, LRRN4CL, ICAM1, CDR2L, DECR1, CD164L2, ADGRF1, WFDC2, XPO6, VPS36, BID, PSTPIP2, EPHB6, GALNT12, KCTD5, CAPZB, SAT1, SBSN, LYPLA1, WDR36, IFITM2, RORA, RAP2B, CEACAM7, MIA2, TMEM123, NEFH, RBM47, ECE1, GPCPD1, NLRP10, CALCOCO1, BLOC1S3, MBOAT2, GK5, MUCL3, RAI1, PMEPA1, CYP4X1, FLG2, SUGP2, GCHFR, TSLIG3A, CREB3L1, TLL2, ENO2, N4BP2, HOPX, A4GALT, CYP4F22, IFRD1, NR1D2, LIPM, ELF3, NGDN, PPM1K, TMEM203, PDE8B, RHOB, MUC1, RAB11FIP5, SUOX, SULT2B1, IDH2, MDK, CEACAM1, TTC9, SAA1, AFMID, ARHGAP24, ST3GAL1, SH3TC2, RAC2, FOSB, EXPH5, USB1, TDP2, STON2, SRPK1, PALM, TTC14, MTPN, NRDC, ZSWIM4, PXMP4, DLX3, ZFP36L1, KRT16, APOBEC3A, DUOX2, MTA2, ARHGDIB, RPS26, CXCL17, DGKA, BCAR3, TRIM8, LRRC8A, ADIRF, PMEL, PLA2G2A, CHCHD10, CHEK2, NEDD4L, AKT1S1, HARS1, USP54, SSBP3, LCE1C, SLC60A1, CDIPT, CNP, MUC16, PRKG1, SGPP2, KIF1B, STAM, UBL7, DAGLB, SLC5A1, ACAP2, RNF182, NIPAL4, ATP1A1, B4GALT5, GNG4, HELZ2, RNF126, KLHL18, DCN, CYP2C18, ARHGAP27, MMP1, NIPAL3, LCE1A, SPTSSB, CD63, RHPN2, BPIFC, LTN1, PATL1, RPS27A, DTYMK, POU3F1, GALNT14, ADD1, NAA15, FBP1, FTO, SMOC1, NR4A1, ARSI, MT2A, WLS, CAT, NDFIP1, HAL, P2RX7, TEAD2, TMEM9, PXN, PRKAB2, TAGLN, PLAUR, LGALS9B, CSNK1A1, GLO1, XDH, CAMK2G, ELOVL4, TSC22D2, GLUL, PFKP, IGF2BP3, B3GALT6, NEIL1, CCDC92, CXCL6, KBTBD11, GDF15, SORL1, SPRR5, RFFL, ABTB3, TOB1, IRF1, SECTM1, KIF3B, KRT1, ITPK1, KRT10, LRG1, MYO5C, ANKRD36, PBX1, HES2, YTHDF3, ZNF567, MARCHF3, SLC46A2, SORCS2, TRIOBP, LGALS7B, TLR3, CSNK1G2, TSC22D4, ATP7A, ITGB5, DUSP1, LRIF1, PWWP2B, DKK1, BKGD, GJA1, KRT6C, EPHA2, ACTN4, P2RY2, FUT2, HIP1R, PYCR2, CDHR1, GFPT1, KIFAP3, BCAS1, NUMB, SEC14L2, LHFPL2, SLC20A1, PLAAT2, CUL2, EHD3, VWA2, ALOXE3, RBPMS, CD46, ZNF589, TAOK1, ATP2C2, CILK1, DCT, CCN2, FRAT2, RAB5C, MTCL1, CCDC74A, EPB41L1, SUSD6, SLC19A2, SDR16C5, ZC3H12A, VMA22, LTBP2, TPBG, YOD1, SOCS3, SRFBP1, MLPH, STRA6, LIPE, LAT2, CDSN, STK25, OTUD1, SCD, SLC61A1, PPP3R1, BLMH, RPL29, MTRR, NPDC1, TMEM109, GMEB2, IL33, SNX7, ANKRD37, CPEB4, RPS29, HGSNAT, CRCP, FAM3C, HCFC1, SLC27A4, MAPK10, CD24, TSPAN5, SGK2, CDH3, PNPLA8, PLAAT3, FOS, STK4, PTGES, BCL7B, NT5C2, CAMK2N1, ASCC2, SLC31A2, TRIM17, LCE1B, CACNB4, TBC1D9, GNAL, MPZL2, DHX58, AKR1B1, MSL3, FBXO45, TSC22D3, ARG1, ID4, IL37, SRPK2, ARL5B, RPS11, MYD88, SH2D1B, POTEE, SLC35E4, EEIG1, DHRS3, LZTS3, SH3BP1, ARHGEF19, CCSER2, SLC16A10, SLC17A5, REC8, CHORDC1, CYP4F3, C1orf116, LDLR, MECOM, GADD45B, ARL8A, CEP76, SEPTIN9, MYEOV, IGFBP3, CHKA, LYRM1, FUCA1, SLC15A2, RRAGD, BACE2, KDELR1, NAV3, CCNG2, NXN, BICDL2, AHDC1, BHLHE40, SLC37A1, CCDC9B, GAN, LIPN, OCIAD1, KRT7, FILIP1L, CDC50A, SPTLC3, RNF227, SSH3, GPD2, NR1D1, DHRS9, LCE3D, HIF1A, IGFL2, CCN1, TCF3, MECR, PCBD1, ACSBG1, TCF7L1, DECR2, IDE, PLA2G4E, S100A7A, IRF5, DSC1, SLC2A1, ABHD11, RILPL2, GOLGA3, TMEM116, CLEC2A, MSRB2, NFE2L1, CMPK2, LARP6, SPRR2B, BTRC, PAWR, DAPK1, TMEM80, CCSAP, ZNF662, XKRX, BCL2L11, PRR15L, SNX1, PTPRF, IL38, SRF, B3GALT5, GNPTG, ERCC5, STN1, ARHGEF26, GARS1, TMTC2, SMPD4, RIPOR1, PSCA, PIM3, CXADR, MYLK, ZNF107, ALDH1A3, NOTCH1, RNF114, MNMIP1, MUC22, SLC19A3, RNF145, SNX16, CMTM7, ETHE1, PHLDA1, SOX15, MDM2, GALE, EYA2, MAOA, ADTRP, ITGB8, RRN3, FAM3B, ECM1, SMIM3, HES4, ABRACL, IL22RA1, TBC1D23, CMIP, RUNX1, MAPK14, TET2, GABRP, SPRR2E, ALDH3B1, TPCN1, ABHD12B, VGLL4, TPST1, AMOTL2, CDKN2A, TSPAN1, LCE6A, ADGRE5, PEX3, ADAMTSL4, PSAT1, CAPN14, ABHD6, PRUNE1, AADAC, TNFSF9, IL1R2, CEMIP, TTC3, PLAT, ATP6V1A, TMC4, GCOM1, NFE2L3, GALNT5, ERO1A

Column: pone.0301447.s007.xlsx-Unique_UAB30_DEGs_in_dnRXR-Supplemental_Table_4c
Genes (800): CLU, NFIL3, CHMP2A, TRMT10C, GADD45A, PLLP, XG, SERPINB4, SMIM5, NDUFS2, NDUFAB1, TPRN, CWF19L2, SRRM3, RAPGEF1, PAK6, FAM219A, SKIL, PTTG1, OCRL, VANGL2, TAF4B, TCN1, SSBP1, SETD6, PIR, H2AZ1, THUMPD1, CRY2, CHIC2, PTAFR, RGS2, HILPDA, CREBZF, LAPTM4A, NPFFR1, RPP38, DEGS2, PARP9, WNK1, ANAPC11, CDK2AP2, EPHX3, SOWAHC, IFITM3, DSC3, ZMYM6, SERPINB12, FERMT1, ARL4C, NSF, RNF222, COX5A, TINCR, MINPP1, MCUR1, IGFL3, HLF, TTC5, KRTAP5-2, GFRA1, WWP2, ZNF672, ZNF185, GPATCH2L, NLRP2, PGLYRP3, TMEM181, SMDT1, ANXA9, KLK5, AVPI1, PARM1, LIN7C, NDUFAF4, NDUFB8, EPN3, COL3A1, RREB1, STEAP1B, TUBB2A, DSG3, TRIM2, TGM5, SPPL3, RABGGTB, ATP5MC2, COA3, PPP2R3A, SERPINB5, ANTXR2, RALGAPA1, CA6, TRIM62, DBI, DUSP10, SLC23A1, NDUFA1, RNF130, PTPN23, BIRC3, CYB561A3, NDUFB2, IVL, VIPR1, HAX1, PSAP, NUAK1, GOLGA8A, AWAT1, LCE2C, EMB, RMND5B, SCUBE2, ATP5MC3, PLEKHA4, RELL1, AKR7A2, ATP6V1E1, CDC34, OGT, ARG2, ASF1B, ZMAT2, LORICRIN, TOP2A, INO80D, PHGDH, UQCRB, SOX12, NUP153, VAT1, SPARC, SHKBP1, TGDS, OSER1, KLHL24, FYB1, CGNL1, DIO2, CDA, FAM32A, NCKAP1, COG5, ARLN, AK1, CHAC1, TM7SF2, TP73, PCP4L1, HMGCS2, AKAP8L, CASP4, HPSE, WBP1L, POLR2E, RDH12, C6orf62, C2CD4B, USP53, HMBOX1, TOMM7, CASTOR2, EXD2, GRAMD4, NACA, ARSF, MTFR1, PLAGL2, UQCRH, TMEM43, FAM114A2, IGFBP5, MCRIP1, CRIM1, TET1, TRAPPC6B, IRX2, ZNF91, MVK, MAP2K3, ATP5F1E, HMOX2, DRG1, CD36, ANKRD22, ATL3, P3H4, CCDC85C, FETUB, ZCCHC8, GJB6, SCD5, TUBD1, MLF2, PABPN1, GSE1, DNPH1, COX17, DRD5, COBL, CRYAB, HP1BP3, VCL, FAT1, LCE3C, RNF14, EHD1, TALDO1, LMNB1, DDX42, CLTB, ETFB, CENPX, CLDN17, ACOT8, DAPK2, ARHGAP10, FAM120A, RAET1E, EEF1A2, SMPD1, BICDL1, GBP2, GPX2, ARRB2, SLC31A1, GSTZ1, ZFHX3, PSMB2, FBXO33, C22orf39, SORT1, FAM43A, MDM4, KLK13, CCDC69, ATP5ME, NT5DC1, TIMM10, SNRPD3, LGALS1, MTCH1, AGO2, CUX1, PTK7, PUS7L, UBB, YWHAQ, EMC3, PIGG, KCNK10, TMEM54, KANSL2, ATP5MJ, PI4KA, PIGS, MXRA5, WNT10A, SPINK5, SMIM22, UFC1, BABAM1, FBN2, RNF4, RNF39, DNASE1L2, SH3GL1, TMEM258, SNAPC3, SH3BGRL2, UQCC2, CHAMP1, RRP1B, EIF4A2, IL34, TNNC1, IMPA2, KRTDAP, CD55, VSIG8, CYSRT1, SEC31B, MXD3, CTSH, ADPRS, CHP1, BORCS6, LIMK2, ARCN1, RASAL1, IL36B, C2CD2, SCP2, IFI27L1, LYPD6B, PCGF5, COXFA4L2, NAA38, ABCE1, LY6G6C, C15orf62, TMX3, H2AJ, UBR4, USP10, ZFAND4, DHDDS, VDAC1, ADGRV1, NOP56, COPS9, NDUFA6, SNAP29, PSMB6, NLRP1, GSTA1, VCP, SLC39A2, QTRT2, SLIRP, PRRX1, SDHD, SNX3, ORC5, CAPNS2, ACAT2, IGF2BP2, DCAF11, RBP1, RNASEH2C, NAA25, SSR3, CTSK, IMMP1L, NDUFS5, COL4A5, SLC16A6, SSNA1, EIF1, NKRF, GPD1L, HINT1, NCKIPSD, CPE, ETS1, CSNK2B, GLRX, AKAP11, TREX2, ACAA1, OGA, NR1H2, PGK1, GDPD3, PPDPF, ABCA4, NXPH4, FIBIN, CYFIP2, FCRLB, NSRP1, NIPAL1, RSRP1, NSUN2, DYM, CDKN3, ABCA12, HERC2, NUDT9, FBXL6, SAMM50, UQCC5, RBL2, EFHC2, CELF1, TSEN2, IFI27L2, EPPK1, UBR2, NHERF1, NOLC1, LYPD3, ATP6V1F, GRN, GPR108, ZNRF2, PPIF, ARL2BP, ACTR3B, COX14, MT1E, C1R, NBDY, EGR2, NANOS1, STK16, ELK4, TXNDC17, AOX1, MTX3, RRM2B, PAN3, ADCY9, NOS1, ATG2A, BRK1, PMVK, AKR1B10, SLC35C1, ATP12A, ATP5PO, COX5B, SLC35B3, MUCL1, ADGRL3, SPG11, SESN1, NUDT16L1, PLXNA2, ZNHIT3, BTBD9, SWI5, ANKLE2, PRPF18, PSMG2, CTSD, PTGR1, SLC25A36, RUNDC3A, RBM4, ACAD8, MSRB1, SMPD3, HK2, UQCR10, WFDC12, S100A8, STOM, EIF4G3, MAPK3, ACTA2, BEX3, ARF3, SERPINB11, COL18A1, TRIM16, NOX5, ARL6IP6, MOB1A, PDZK1IP1, NUP43, NDUFA3, SLC25A43, BEX2, POLR2B, ANKRD9, TEX264, PEPD, SEC24C, COX20, COX8A, SGMS1, PNPLA1, PGBD5, MED11, COX6A1, ATR, YTHDC2, DDA1, DMKN, OPN3, HSPA5, COL1A2, UCHL3, CPA4, TPT1, KLF8, ZNF26, RFX5, F2RL1, ENTR1, ASF1A, POLR2K, SEM1, FBLN1, ACOT13, RC3H1, RNF181, LAMTOR1, SUPT20H, KHDC4, RASSF10, NUDT4, UQCR11, SIKE1, TMED3, SH3BGRL3, MYL6B, ALDH3A1, TMEM141, SS18L1, NCOA4, PRICKLE1, ABCD1, ZNF558, STRA8, TPM2, PRPS2, ROMO1, SLC44A1, PGM2, SH2D4A, TMPRSS13, SLAMF7, COA6, PCDH1, DMAC2L, CNNM4, NUDCD1, YTHDF2, HMGA1, S100A9, HBEGF, XPOT, NRIP3, MISFA, CDK6, ZSCAN30, ZBTB16, FCGR3B, CDCA7L, TZMP1, MINDY1, NFU1, IMPDH2, SERPINB3, TMED9, GAPDH, RUFY3, DUSP23, SCNN1A, ZBED11, DGCR2, PLCD1, FAM162A, KRABD1, UTP4, LSP1, KLK6, RAB13, VAMP8, GBP6, LATS1, ARHGEF7, KIF1C, PHACTR3, ZC3H6, CHD4, DPYSL3, KCTD20, VSNL1, IFNGR1, MED18, SACK1D, ARRDC3, EPHB2, RHBG, ERC2, NDUFS7, SYT8, UBL5, WWC2, RBX1, STXBP5, PRDX5, RIPK1, ZC3HAV1, ATP5MC1, SERPINE1, TPD52L1, RAB11A, ATOX1, WFDC5, IGF2R, IGFBP6, SOS2, SEPHS2, CCL26, KDM7A, PRDM4, RAET1G, POLR2J, UPK1A, NCCRP1, ATP11A, EIF1AX, KYAT3, SLC66A2, DHCR7, ARHGEF12, TIMM8B, TMEM45A, INSR, PCMTD2, ATP5MK, SLC25A27, RNASE7, BSDC1, DMAC1, PGD, AFG2A, TP53AIP1, HSPE1, SBF2, BANF1, CSTA, ACP3, JDP2, KLK11, POMP, DYNLT2B, GABBR1, TPRG1, HSPB1, NR2F2, MARF1, KRT14, ADRM1, UQCRC2, LAMA3, HSD17B12, SPHK1, DPM3, DHCR24, SYTL1, GPAA1, C6orf141, ATG13, PRKRA, ZBTB11, ZNF836, LCP1, TCF4, CTSL, RAB1A, RSKR, NCAM1, CDC37, ZBED4, TOM1, IARS1, UQCRQ, BCHE, SP110, PPM1H, COX7C, UBC, PRCP, WNT4, SYVN1, NDUFS4, NDRG2, RASSF7, SLC9D1, KRT80, KAZALD1, TMEM164, MAGED2, SLBP, STRAP, LCE1D, CIDEA, PHF8, VEGFC, TUT4, IQANK1, SERPINB13, INTS13, APOBEC3C, RETREG3, SUSD4, STK26, BMP7, CACFD1, S100A14, AZIN1, SLC35D1, PUM1, NFKBIZ, BCL11B, BIRC5, KRT79, MAP3K9, MAFB, ASXL2, STARD5, LRPPRC, ZNF652, MCM2, SLC38A1, SLC15A1, SEMA6D, CCL24, CLEC7A, HRNR, SPRR4, TMEM230, LCE2B, CARD16, INTS11, PEX26, MTSS1, SCARA3, GNG5, ERP29, PIM1, HMGN5, KRTCAP3, SKA2, UBE2W, MORN2, SPATS2L, PIN4, NDUFV3, MBNL1, UNC50, SOX6, OXSM, CD2BP2, NDUFA11, ATP11B, MED13, NDUFS6, PLA2G4D, DAPL1, MEA1, PCK2, THAP11, ALDOC, TMSB4X, ATXN7, SYNE1, LCE1E, PRDX2, VASN, ATP13A4, SPRR1A, NDUFB1, EPHB3, MANSC1, TASOR2, PET100, SLC33A2, PORCN, HTATIP2, SERINC2, JRK, LCE5A, COX6B1, CNFN, COX7B, POLR2I, STMN3, HS3ST6, SLC30A7, CITED2, LY6E, WRNIP1, CALML3, GPX3, F3, PSMB1, COX6C, FRYL, SIGLEC15, ERMP1, ORMDL2, DEFB1, CHRNA9, SLC37A2, CRCT1, CENATAC, RMC1, NPM3, GPANK1, MEX3A, ZFHX4, TMEM267, CBR3, ERLIN1, AP1S1, KIF9, VTI1B, COPS6, STAT3, CSF2RB, SMG1, PCLAF, PPP1R15B

Column: pone.0301447.s007.xlsx-overlap_in_EV_dnRXR-Supplemental_Table_4d
Genes (208): LRP10, NEB, GATA3, CASP14, SLC39A6, SNRPN, PFKFB3, SPINK7, MSMB, CRISP3, SDHC, PTGS1, ROBO1, SMAGP, MXD1, PRSS23, SPAG1, ATP5IF1, LY6D, CPNE2, CDKN2D, LIPH, C5orf46, TSPAN6, GGCT, PGCKA1, AGR2, S100A12, NR4A2, LRRC4, PSPH, TAF1D, SEMA5A, TMPRSS11A, RAB3B, SLC25A25, CXCL14, PSAPL1, AQP9, AKR1C2, CEACAM6, CDC42EP4, PLBD1, SPNS2, AKT2, GLIS2, KRT4, PHLDA2, FBXO32, CDK5R1, BIN2, MAB21L4, TUBA1B, IER3, ABCA13, HSD11B2, FAM222A, DTX4, CYP4B1, WASHC4, SLC39A11, AZGP1, TFCP2L1, ELOVL5, FRMD8, QPCT, BCAT1, SLC6A14, KLK1, FAM3D, PADI1, EEF1A1, EGLN3, PDLIM1, SLPI, SHB, PLIN2, FSCN1, CUX2, KRT2, RPTN, LYST, TINAGL1, PITX1, FOXQ1, TPM1, PDPK1, SELENBP1, SLC8A1, DDIT4, SPRR1B, FGGY, EFNA5, TRMT112, KRT13, CFL1, CARD18, FLG, PI3, JUNB, IGFBP2, PRSS27, SLC13A4, KRT24, MAFF, TMBIM1, SDCBP2, PTGER3, AKR1C3, CHMP5, TCHH, CORO2A, TMPRSS11D, N4BP2L2, SNCG, TGFBR3, CEACAM5, MYCBP2, ID1, CST6, S100P, ETV7, STC1, CX3CL1, TMEM86A, FNIP2, PAG1, CHCHD7, EDEM3, CRABP2, PYDC1, IRF2BPL, SACK1A, RHCG, ELOVL3, AADACL2, HIPK1, HDAC7, INPPL1, MACF1, FOXC1, H2BC4, MME, SLC26A2, COL1A1, ST6GALNAC1, ACP7, IER2, PLD3, SUN2, FAR1, SLURP1, CRNN, TST, RAB11B, KRT31, SPAG17, DSG1, TM4SF1, NIBAN2, MUC21, RARRES1, SPRR3, CALML5, ATP5MG, MAL, TSEN34, PPP1R15A, ZNF503, S100A7, FAAH2, AIF1L, GCNT3, BCL11A, TSTD1, FUT3, SRPX2, SNTB1, CFTR, KRT15, PGLYRP4, GABARAPL1, RBM7, LYPD5, EMP1, EIF2S1, MLLT11, ASS1, MAX, PLAGL1, PTPN13, MOCOS, CLCA4, PLEKHA1, ARL5A, RGMA, ABTB2, NDRG4, TMPRSS11B, PAPPA, KLK12, RPRML, DLK2, CLDN1, H1-2, COXFA4L3, SCNN1G, DUSP16
